Paper: PMC6242813
Source: Rummagene, which extracts columns of genes from supplementary tables. Genes are given as human symbols even where the study used another organism, and not in the table's order.

Column: 41598_2018_35365_MOESM7_ESM.xlsx-IA-SVA_genes-PMEPA1
Caption: Supplementary Table 6
Genes (88): ACVRL1, ADAM19, ADAMTS4, ADGRF5, ADGRL4, AFAP1L1, ARHGAP31, C1QTNF5, CALCRL, CARD16, CD34, CD93, CDH5, CFH, CLEC2B, CLIC2, CLIC4, COL15A1, COL4A1, COL4A2, CXCR4, CYP26B1, DAB2, DRC11, DYSF, ECSCR, ELK3, EMP1, ENG, ERG, ESAM, ESM1, FLI1, FLT1, FOXF1, GASK1B, GMFG, GNG11, HCLS1, HTRA1, IFI16, IFI27, IFITM1, IGFBP4, IL4R, ITGA5, ITM2A, KDR, LAMA4, LGALS1, MCAM, MEF2C, MMP1, MYCT1, NFIB, NID1, NKX2-3, P2RY8, PDE2A, PEAR1, PLPP3, PLVAP, PODXL, PRDM1, PTPRB, PXDN, RAPGEF5, RARB, RFTN1, RGCC, RHOJ, RNASE1, ROBO4, S100A16, S1PR1, SERPINE1, SHANK3, SNAI1, SOX18, SPARC, SPARCL1, SRPX, STAB1, STC1, TEK, THBS1, TMEM233, VWF

Column: 41598_2018_35365_MOESM6_ESM.xlsx-IA-SVA_genes-CYYR1
Caption: both methods managed to group cells of different types into distinct groups (Supplementary Fig. **S5**)  Supplementary Table 5
Genes (119): ABCC8, ABRACL, ADCYAP1, ADRA2A, ALDH1A1, ANO5, APOH, ARRDC4, ARX, B2M, BHLHE41, BMP5, CABP7, CADM1, CASR, CDKN1C, CHGB, CIROZ, CLU, CRYBA2, CYP2U1, DHRS7, DLK1, DPP4, ELL2, ELMO1, ENTPD3, ERICH5, F10, FABP5, FAP, FAT1, FSTL5, FXYD3, FXYD5, GC, GCG, GLS, GPM6A, GPX3, GSN, HADH, HLA-A, HMGB3, IAPP, IGF2, INS, INS-IGF2, IRX2, ITPR3, KCTD12, LDHA, LOXL4, LRRTM3, MAFA, MAP1B, MAPT, MEIS2, MT-ATP8, MT-CO2, MT-CO3, MT-CYB, MT-ND2, MT-ND4, MUC13, MYO10, NECTIN3, NKX6-1, NPNT, NPTX2, PAPPA2, PCSK1, PCSK2, PDK4, PDX1, PFKFB2, PIPOX, PKIB, PLCE1, PLIN3, PRSS23, PRUNE2, PTPRT, RBP4, RGS16, RGS4, ROBO1, RPL23, RPS25, RPS6, S100A10, SAMD11, SCD5, SERPINA1, SHISAL2B, SIX3, SLC38A4, SLC6A6, SLC7A2, SMIM24, SORL1, SPOCK3, SPTSSB, SYNE2, SYT13, TBC1D24, TGFBR3, TIMP2, TM4SF4, TMEM176A, TMEM176B, TMEM37, TNS1, TSPAN1, TTR, UCHL1, VGF, WSCD2, ZNF385D

Column: 41598_2018_35365_MOESM6_ESM.xlsx-WikiPathways-Gene_Symbols
Caption: both methods managed to group cells of different types into distinct groups (Supplementary Fig. **S5**)  Supplementary Table 5
Genes (33): ADCYAP1, ADRA2A, ALDH1A1, ARX, CASR, CDKN1C, CYP2U1, DLK1, F10, GC, GPX3, GSN, HADH, HLA-A, IGF2, INS, INS-IGF2, ITPR3, LDHA, LOXL4, MAPT, PDK4, PLCE1, RGS16, RPS6, S100A10, SERPINA1, SIX3, SYNE2, TGFBR3, TIMP2, TNS1, UCHL1

Column: 41598_2018_35365_MOESM4_ESM.xlsx-IA-SVA_genes-NCAPD2
Caption: significant enrichment for cell-cycle process related GO terms and pathways (Fig. 3B, Supplementary Table **S3**)  Supplementary Table 3
Genes (111): ASF1B, ATAD2, AURKA, AURKB, BIRC5, BRCA2, BUB1, BUB1B, C18orf54, CCDC34, CCNB1, CCNB2, CDC25C, CDC45, CDC7, CDCA3, CDCA5, CDCA8, CDK1, CENPE, CENPF, CENPK, CENPM, CENPN, CENPU, CENPW, CIP2A, CKAP2L, CLSPN, DDIAS, DLGAP5, DSN1, ECT2, EME1, FAM111B, FANCD2, FANCI, FOXM1, GINS2, HAUS8, HJURP, HMGB2, HMGN2, HROB, IQGAP3, KIF14, KIF15, KIF18A, KIF20B, KIF22, KIF23, KIF2C, KIF4A, KIF4B, KNL1, MAD2L1, MELK, MIS18A, MKI67, MND1, NCAPG, NCAPG2, NCAPH, NDC80, NEMP1, NRM, NT5DC4, NUF2, NUSAP1, ORC6, PARPBP, PBK, PIMREG, PLK4, POC1A, POLG, PRC1, PRR11, PTTG1, PTTG2, RACGAP1, RAD51AP1, RAD54L, RFC3, RFC4, RRM2, SGO1, SHCBP1, SKA1, SMC2, SPAG5, SPC24, SPC25, TACC3, TCF19, TIFA, TIMELESS, TK1, TNFRSF13C, TOP2A, TPX2, TRAIP, TRIP13, TROAP, TUBA1B, TYMS, UBE2C, UBE2T, VRK1, XRCC2, ZWINT

Column: 41598_2018_35365_MOESM3_ESM.xlsx-IA-SVA_genes-PMEPA1
Caption: < 0.05 and R2 > 0.3 (Supplementary Fig. S3B, GO/pathway results in Supplementary Table **S2**)  Supplementary Table 2
Genes (78): ANGPTL2, ANXA1, BGN, BICC1, CALD1, CAVIN1, CCL2, CCN1, CCN2, CD9, CDH11, CFTR, CLDN1, COL15A1, COL18A1, COL1A2, COL3A1, COL4A1, COL4A2, COL5A1, CYP1B1, DAB2, DDR2, EDN1, EFEMP1, EMP1, EPS8, FLRT2, FMOD, FSTL1, GNG11, GPRC5B, IFI16, IFITM2, IFITM3, IL32, ITGA5, KIRREL1, KITLG, KRT7, LAMA2, LGALS1, LGALS3, LGALS9, LITAF, LRRC32, LTBP1, MMP14, MMP2, MMP7, MSN, NFIB, NOTCH2, NUPR1, PDGFC, PDGFRB, RBMS3, REST, S100A16, SDC4, SERPINE1, SERPING1, SLC4A4, SLIT2, SNAI2, SOX4, SPARC, SVIL, TACSTD2, TCIM, TGIF1, THBS1, TIMP2, TNFAIP2, TNFAIP6, UNC5B, VCAN, ZFP36L1

Column: 41598_2018_35365_MOESM3_ESM.xlsx-WikiPathways-Gene_Symbols
Caption: < 0.05 and R2 > 0.3 (Supplementary Fig. S3B, GO/pathway results in Supplementary Table **S2**)  Supplementary Table 2
Genes (29): ANXA1, CCL2, CCN1, CLDN1, COL4A1, COL4A2, COL5A1, CYP1B1, DAB2, DDR2, EDN1, EPS8, GNG11, GPRC5B, ITGA5, KITLG, LAMA2, MMP2, MMP7, MSN, NFIB, NOTCH2, PDGFRB, REST, SERPINE1, SNAI2, TGIF1, THBS1, TIMP2

Column: 41598_2018_35365_MOESM2_ESM.xlsx-IA-SVA_genes-SMAD7
Caption: analyses and uncovered that these genes are associated with extracellular matrix receptors (Supplementary Table **S1**)  Supplementary Table 1
Genes (103): A2M, ACVRL1, ADAMTS4, ADGRL4, ANGPTL2, ANO7, ARHGAP31, C1QTNF5, CALCRL, CALD1, CAVIN1, CD9, CD93, CHST3, CLIC2, CLIC4, COL15A1, COL18A1, COL4A1, COL4A2, CTHRC1, CXCR4, DAB2, DCHS1, DPYSL3, ELK3, EMP1, ENG, ERG, ESAM, ETS1, FLT1, FMNL2, FSTL1, GASK1B, GMFG, GNG11, HBEGF, HDAC7, HTRA1, ID3, IFI16, IFITM3, IGFBP4, IL32, IL4R, ITGA5, ITGA6, JAG1, KDR, LAMA4, LAMB2, LGALS1, LGALS9, MCAM, MEF2C, MMP1, MMP2, MSN, MYCT1, NFIB, P2RY6, PKD1L1, PLCL1, PLPP3, PLVAP, PMEPA1, PODXL, PRDM1, PXDN, RAPGEF5, RASSF2, RASSF3, RBMS1, RBP5, REST, RHOJ, RNF24, S100A16, SERPINB8, SERPINE1, SERPING1, SH3BP5, SHANK3, SLC1A5, SLCO2A1, SNAI1, SOX4, SPARC, SPARCL1, STAB1, STC1, SYNM, TCIM, THBS1, TIMP3, TINAGL1, TMEM233, TNFAIP2, TTR, UACA, VWF, ZNF503

Column: 41598_2018_35365_MOESM8_ESM.xlsx-IA-SVA_genes-PMEPA1
Caption: with both methods failed to separate different cell types into distinct groups (Supplementary Fig. **S7C,D**)  Supplementary Table 7
Genes (52): ALDH1A3, ANXA1, BICC1, CCL2, CCN1, CCN2, CFTR, CLDN1, COL18A1, COL4A1, COL4A2, DAB2, DEFB1, EDN1, EPS8, FLRT2, FSTL1, GNG11, GPRC5B, IFI16, IFITM2, IFITM3, IL32, ITGA5, KRT19, KRT7, LCN2, LGALS1, LGALS3, LITAF, LTBP1, MMP14, MMP7, MSN, NFIB, NOTCH2, PDGFC, PDZK1IP1, RASSF3, REST, RHOC, S100A16, SERPINA3, SERPINA5, SERPING1, SPARC, TACSTD2, TCIM, TFPI2, TGIF1, THBS1, ZFP36L1

Column: 41598_2018_35365_MOESM8_ESM.xlsx-WikiPathways-Gene_Symbols
Caption: with both methods failed to separate different cell types into distinct groups (Supplementary Fig. **S7C,D**)  Supplementary Table 7
Genes (21): ALDH1A3, ANXA1, CCL2, CCN1, CLDN1, COL4A1, COL4A2, DAB2, EDN1, EPS8, GNG11, GPRC5B, ITGA5, MMP14, MMP7, MSN, NFIB, NOTCH2, REST, TGIF1, THBS1

Column: 41598_2018_35365_MOESM5_ESM.xlsx-IA-SVA_genes-PMEPA1
Caption: and obtained significant SVs. SV1 and SV2 separated cells into distinct clusters (Supplementary Fig. **S4**)  Supplementary Table 4
Genes (90): ADCYAP1, AKR1C3, ARAP2, BICC1, BMP5, CASR, CCL2, CD99, CFB, CFTR, CHGA, CHGB, CLDN1, CPE, CTSE, CTSH, CXCL2, DEFB1, DLK1, EGFR, ENC1, FAP, FLRT2, GBP3, GC, GCG, GIPC2, GPRC5B, HADH, HHEX, IAPP, IFITM3, IL32, INS, ITGB6, KRT19, KRT23, KRT7, LAD1, LAMB3, LCN2, LTBP1, MMP7, NOTCH2, NPTX2, NR5A2, ONECUT1, PAPPA2, PARM1, PCSK1, PCSK2, PDGFC, PDGFD, PDZK1IP1, PEMT, PIK3AP1, PKHD1, PLPP2, PROM1, PTPRN, REST, S100A14, SAMD11, SCG2, SCG3, SCG5, SCGN, SERPINA3, SERPINA5, SERPING1, SLC28A3, SLC30A8, SLC4A4, SLPI, SORL1, SYNE2, SYT13, TACSTD2, TCIM, TFPI2, TIMP2, TINAGL1, TM4SF4, TRPV6, TSPAN8, TTR, UGT2A3, VNN1, VTCN1, YAP1

Column: 41598_2018_35365_MOESM5_ESM.xlsx-WikiPathways-Gene_Symbols
Caption: and obtained significant SVs. SV1 and SV2 separated cells into distinct clusters (Supplementary Fig. **S4**)  Supplementary Table 4
Genes (23): AKR1C3, CCL2, CFB, CLDN1, CXCL2, EGFR, GC, HADH, INS, ITGB6, LAMB3, LTBP1, MMP7, NOTCH2, NR5A2, PEMT, PIK3AP1, REST, SLC30A8, SYNE2, TIMP2, UGT2A3, YAP1
